Paper: PMC3072215
Source: Rummagene, which extracts columns of genes from supplementary tables. Genes are given as human symbols even where the study used another organism, and not in the table's order.

Column: NIHMS213095-supplement-5.xls-Filtered_on_wtHeLa_cells-Supplemental_Table_4_ChIP-chip_results_of_PHF8_binding_events_around_TSS
Caption: the PHF8 binding events detected by the PHF8 antibody (Supplemental Figures 3, 7 and **Table 4**)
Genes (475): A4GALT, ACO2, ACOT9, ADAMTS1, ADAMTS5, ADARB1, ADGRG2, ADM2, ADNP, ADRM1, ADSL, AGPAT3, ALG12, ANKRD54, AP1B1, AP1S2, APOBEC3C, APOL1, APOL2, APOL6, APOO, APP, ARFGAP1, ARFGAP3, ARFGEF2, ARFRP1, ARHGAP6, ARSA, ARVCF, ASB9, ASCC2, ATF4, ATP5F1E, ATP5PF, ATP5PO, ATP6V1E1, ATP9A, ATXN10, AURKA, B4GALT5, BACE2, BACH1, BCL2L13, BCR, BRD1, BRWD1, BTG3, C1QTNF6, C21orf91, C22orf23, C22orf39, CABIN1, CABLES2, CARD10, CASTOR1, CBR1, CBR3, CBS, CBX6, CBX7, CBY1, CCDC117, CCDC134, CCT8, CDC42EP1, CDC45, CDH4, CDKL5, CDPF1, CEBPB, CELSR1, CENPM, CERK, CFAP298, CFAP410, CHAF1B, CHCHD10, CIMAP1B, CLDN8, CLTCL1, COL18A1, CRKL, CRYZL1, CSE1L, CSNK1E, CSTB, CSTF1, CTPS2, CTSZ, CXADR, CYB5R3, CYP24A1, DDX17, DDX27, DEPDC5, DESI1, DGCR2, DGCR6, DGCR6L, DGCR8, DIDO1, DIP2A, DMC1, DNAJC28, DNAL4, DONSON, DPM1, DRG1, DUSP18, DYRK1A, EFCAB6, EIF1AX, EIF2S3, EIF3D, EIF3L, EIF4ENIF1, ELFN2, EP300, ERG, ESS2, ETS2, EVA1C, EWSR1, FAM217B, FANCB, FBLN1, FBXO7, FOXRED2, FRMPD4, GART, GAS2L1, GATA5, GATD3, GCAT, GEMIN8, GET1, GGA1, GMEB2, GRK3, GRPR, GSC2, GSTT1, GTPBP1, GTSE1, GUCD1, H1-0, HCCS, HDAC10, HDHD5, HELZ2, HEMK2, HIRA, HLCS, HMGN1, HMGXB4, HMOX1, HPS4, HSCB, HSF2BP, HSPA13, ICOSLG, IFNAR1, IFNAR2, IFNGR2, IFT27, IL10RB, IL17RA, IL17REL, INPP5J, ITSN1, JOSD1, KCNJ4, KDELR3, KIAA0930, KLHL15, KLHL22, KREMEN1, L3MBTL2, LAMA5, LARGE1, LCA5L, LGALS1, LIMK2, LMF2, LOC391322, LSM14B, LSS, LTN1, LZTR1, MAFF, MAPK1, MAPK11, MAPK12, MBTPS2, MCAT, MCM3AP, MCM5, MED15, MICAL3, MICALL1, MID1, MIEF1, MIF, MIMS2, MIS18A, MMP11, MN1, MOCS3, MORC2, MORC3, MOSPD2, MPPED1, MPST, MRGBP, MRPL39, MRPL40, MRPS6, MRTFA, MSL3, MTFP1, MTG2, MTMR3, MYH9, NAGA, NCOA3, NDUFA6, NDUFV3, NEFH, NELFCD, NF2, NFATC2, NHS, NIPSNAP1, NLGN4X, NOL12, NPEPL1, NPTXR, NRIP1, NUP50, OSBP2, OSBPL2, P2RX6, PARD6B, PATZ1, PAXBP1, PCMTD2, PCNT, PDE9A, PDGFB, PDHA1, PDK3, PDXK, PDXP, PEDS1-UBE2V1, PES1, PEX26, PFDN4, PFKL, PHETA2, PHF21B, PHF5A, PHKA2, PI4KA, PICK1, PIGA, PIGP, PIK3IP1, PIM3, PIR, PISD, PITPNB, PKDREJ, PKNOX1, PLA2G6, PMEPA1, PMM1, PNPLA3, PNPLA4, POFUT2, POLA1, POLDIP3, POLR2F, POLR3H, PPARA, PPDPF, PPIL2, PPM1F, PPP1R3D, PPP6R2, PRAME, PRDX4, PRELID3B, PREX1, PRKX, PRMT2, PRPF6, PRPS2, PRR14L, PRR5, PSMG1, PTCHD1, PTK6, PTPN1, PTTG1IP, PUDP, PWP2, RAB22A, RAB9A, RAE1, RANGAP1, RASD2, RBBP7, RBFOX2, RBM38, RBX1, RCAN1, RFPL3, RGL4, RGS19, RIPK4, RNF114, RNF185, RNF215, RPL3, RPS19BP1, RPS21, RPS6KA3, RRP1, RRP7A, RSPH1, RTCB, RTEL1, RTF2, RTL10, RTL6, RTN4R, RUNX1, RWDD2B, SALL4, SAMD10, SAMM50, SAT1, SBF1, SCAF4, SCML1, SCML2, SCO2, SCUBE1, SDF2L1, SEC14L2, SEC14L4, SELENOM, SELENOO, SF3A1, SFI1, SGSM1, SGSM3, SH3BGR, SH3KBP1, SIK1, SIM2, SIRAL2, SLC16A8, SLC19A1, SLC25A1, SLC25A17, SLC2A11, SLC2A4RG, SLC35E4, SLC9A8, SLCO4A1, SMARCB1, SMDT1, SMIM11, SMS, SMTN, SNAI1, SNAP29, SNRPD3, SNU13, SOD1, SOX18, SPATA2, SPATC1L, SPECC1L, SREBF2, SS18L1, ST13, STAU1, STX16, SUMO3, SUN2, SYAP1, SYCE3, SYCP2, SYNJ1, TAB1, TAF4, TANGO2, TBC1D10A, TBC1D22A, TBL1X, TBX1, TCEA2, TCEANC, TCFL5, TFAP2C, TFF1, TFIP11, THAP7, THOC5, TIMP3, TMEM184B, TMEM50B, TMPRSS3, TNFRSF13C, TNRC6B, TOB2, TOM1, TOMM22, TOP3B, TPD52L2, TPST2, TRABD, TRAPPC10, TRAPPC2, TRMT2A, TRMU, TSHZ2, TSPO, TST, TTC38, TTLL1, TTLL12, TUBA8, TUBGCP6, TUG1, TXLNG, TXN2, TXNRD2, TYMP, U2AF1, UBE2G2, UBE2L3, UBE2V1, UCKL1, UFD1, UQCR10, USP16, USP18, USP25, VAPB, VPS26C, WDR4, XBP1, XPNPEP3, XRCC6, YBEY, YDJC, YPEL1, YTHDF1, ZBED4, ZBP1, ZC3H7B, ZDHHC8, ZFP64, ZFX, ZMAT5, ZMYND8, ZNF280B, ZNF512B, ZNF70, ZNF74, ZNRF3, ZRSR2

Column: NIHMS213095-supplement-5.xls-Filtered_on_control_RNAi_cells-Gene_Information
Caption: the PHF8 binding events detected by the PHF8 antibody (Supplemental Figures 3, 7 and **Table 4**)
Genes (401): ACO2, ACOT9, ADAMTS1, ADGRG2, ADNP, ADRM1, ADSL, ALG12, ANKRD54, AP1B1, AP1S2, APOL6, APOO, APP, ARFGAP3, ARFGEF2, ARFRP1, ARSA, ASCC2, ATF4, ATP5F1E, ATP5PF, ATP5PO, ATP6V1E1, ATP9A, ATXN10, B4GALT5, BACH1, BCL2L13, BCR, BRD1, BRWD1, BTG3, C21orf58, C21orf91, C22orf39, C2CD2, CABIN1, CABLES2, CARD10, CASTOR1, CBR1, CBR3, CBS, CBX6, CBX7, CBY1, CCDC117, CCDC134, CCT8, CDC42EP1, CDC45, CDKL5, CDPF1, CEBPB, CELSR1, CENPM, CERK, CFAP298, CFAP410, CHAF1B, CHCHD10, CIMAP1B, CLTCL1, CRYZL1, CSE1L, CSNK1E, CSTB, CSTF1, CTPS2, CYB5R3, DDX17, DDX27, DEPDC5, DESI1, DGCR2, DGCR6, DGCR6L, DGCR8, DIDO1, DIP2A, DMC1, DNAJC28, DONSON, DPM1, DRG1, DUSP18, DYRK1A, EFCAB6, EIF1AX, EIF2S3, EIF3D, EIF3L, EIF4ENIF1, EP300, ESS2, ETS2, EVA1C, EWSR1, FAM217B, FANCB, FBLN1, FBXO7, FOXRED2, GART, GAS2L1, GATA5, GATD3, GCAT, GEMIN8, GET1, GGA1, GMEB2, GNAS, GNB1L, GSTT1, GUCD1, H1-0, HCCS, HDAC10, HDHD5, HELZ2, HEMK2, HIRA, HLCS, HMGN1, HMGXB4, HORMAD2, HPS4, HSCB, HSF2BP, HSPA13, ICOSLG, IFNAR1, IFNAR2, IFT27, IL10RB, IL17RA, IL17REL, INPP5J, ITSN1, JOSD1, KDELR3, KLHL15, KLHL22, KRTAP27-1, L3MBTL2, LAMA5, LCA5L, LMF2, LOC391322, LSM14B, LSS, LTN1, LZTR1, MAFF, MAPK1, MAPK12, MBTPS2, MCAT, MCM3AP, MCM5, MED15, MICAL3, MID1, MIEF1, MIF, MIS18A, MN1, MOCS3, MORC2, MORC3, MOSPD2, MPST, MRGBP, MRPL39, MRPL40, MRPS6, MRTFA, MSL3, MTFP1, MTG2, MYH9, NAGA, NCOA3, NDUFA6, NDUFV3, NEFH, NF2, NHS, NIPSNAP1, NOL12, NPEPL1, NRIP1, NUP50, OSBP2, PARD6B, PATZ1, PAXBP1, PCK1, PCMTD2, PCNT, PCP4, PDGFB, PDHA1, PDK3, PDXK, PEDS1-UBE2V1, PES1, PEX26, PFDN4, PFKL, PHETA2, PHF5A, PHKA2, PI4KA, PICK1, PIGA, PIGP, PIM3, PIR, PISD, PKNOX1, PLA2G6, PMEPA1, PMM1, PNPLA3, POFUT2, POLA1, POLDIP3, POLR2F, POLR3H, PPDPF, PPIL2, PPM1F, PPP1R3D, PPP6R2, PRAME, PRDM15, PRDX4, PRELID3B, PREX1, PRKX, PRMT2, PRPF6, PRPS2, PRR14L, PSMA7, PSMG1, PTK6, PTPN1, PTTG1IP, PUDP, PWP2, RAB9A, RAC2, RAE1, RAI2, RANGAP1, RBBP7, RBFOX2, RBX1, RGS19, RHBDD3, RIPK4, RNF114, RNF185, RNF215, RPL3, RPS19BP1, RPS21, RPS6KA3, RRP1, RRP7A, RS1, RSPH1, RTCB, RTEL1, RTF2, RTL10, RTL6, RWDD2B, SALL4, SAMD10, SAMM50, SAT1, SBF1, SCAF4, SCML1, SCML2, SCO2, SDF2L1, SEC14L2, SEC14L4, SELENOM, SELENOO, SETD4, SF3A1, SFI1, SGSM3, SH3BGR, SH3KBP1, SIK1, SIM2, SIRAL2, SLC19A1, SLC25A1, SLC25A17, SLC2A11, SLC2A4RG, SLC35E4, SLC9A8, SLCO4A1, SMARCB1, SMDT1, SMIM11, SMS, SMTN, SNAI1, SNAP29, SNRPD3, SNU13, SOD1, SPATA2, SPATC1L, SPECC1L, SREBF2, SS18L1, ST13, STX16, SYAP1, SYCE3, SYNJ1, TAB1, TBC1D10A, TBC1D22A, TBX1, TCEA2, TCEANC, TFAP2C, TFIP11, THAP7, THOC5, TMEM121B, TMEM50B, TMSB4X, TNRC6B, TOB2, TOM1, TOMM22, TOP3B, TPD52L2, TPST2, TRAPPC10, TRAPPC2, TRIOBP, TRMT2A, TSPO, TST, TTC3, TTC38, TTLL1, TUBGCP6, TUG1, TXLNG, TXN2, TXNRD2, TYMP, U2AF1, UBE2G2, UBE2L3, UBE2V1, UCKL1, UFD1, UQCR10, USP16, USP18, USP25, VAPB, VPS26C, WDR4, XBP1, XPNPEP3, XRCC6, YBEY, YDJC, YTHDF1, ZBED4, ZBTB21, ZC3H7B, ZDHHC8, ZFP64, ZFX, ZMAT5, ZMYND8, ZNF280B, ZNF70, ZNF74, ZNFX1, ZNRF3, ZRSR2

Column: NIHMS213095-supplement-6.xls-Microarray-PHF8_regulated_genes-Unnamed_1
Caption: PHD domain recognizing H3K4me3. Importantly, analysis of the ChIP-seq and gene expression microarray data (**Supplemental Table 6**)
Genes (182): ABHD5, ACBD6, ACSL1, ADAM10, ADD1, AFM, AIFM1, ANKRD28, AOX1, ARHGAP4, ATP6V1A, BARD1, BCL2L13, BFSP1, BMAL1, BTD, C1orf122, C1orf53, CASD1, CASP1, CASP3, CCL20, CCL5, CCM2, CCND1, CD320, CDA, CDC27, CEP170B, CEP350, CEP41, CGA, CIT, CMAS, COLGALT1, CPA4, CPD, CTDSP2, CTSL, CXXC1, CYP1B1, CYP4X1, DAW1, DCP1A, DGCR2, DKK1, DSC2, DSG2, DUSP2, ECHDC2, EFR3B, ELMO2, ETV5, EXPH5, FAM161A, FAM3A, FBP1, FBXO21, FBXW5, FCHO2, FHOD1, FLII, GCAT, GKN2, GPR37, GPRC5A, HSPA5, IDH3A, IFIH1, IFNAR2, IMMT, ING5, INSL4, KLHL25, LDLRAD3, LNPK, MAML1, MAN2B2, MAP2K4, MAP3K20, MAST2, MCM9, MESD, MFAP5, MIEF2, MINDY2, MIOX, MSANTD3, MXD3, MYO5C, MYO6, MYO9A, NANS, NFYC, NOTCH1, NPLOC4, NRBP2, NREP, PAGR1, PARP1, PDGFRB, PGM2L1, PHF13, PHF2, PHF20L1, PKN3, PLAAT4, PLCXD1, PLOD1, PPL, PROSER1, PRRC2C, PRSS8, PSRC1, PTTG1IP, PXDN, QPCT, RAB11FIP1, RAB26, RAD17, RALGPS1, RBL2, RNF187, RPN1, RTN4R, RXRA, S100A2, SAE1, SCML2, SCPEP1, SEPHS2, SESTD1, SETX, SFMBT1, SGCE, SGK3, SH2B3, SHOC2, SLC25A40, SLC2A8, SLC35D2, SLC67A1, SLC7A1, SLTM, SMPD1, SORT1, SPINK4, SPINK6, SRD5A1, SREBF1, ST6GALNAC4, STX17, SUMF1, TBL1X, TCIM, TDRD9, TFF1, THEM4, TMED10, TMEM245, TMEM38B, TNFSF12, TRANK1, TRIM47, TSEN34, TTC28, TTC3, TTYH3, TULP3, TYMP, UBR3, ULK1, UNKL, UROS, USP24, VHL, VTN, WIPI1, ZDHHC13, ZNF512, ZNF544, ZNF621

Column: NIHMS213095-supplement-6.xls-Microarray-PHF8_regulated_genes-Unnamed_6
Caption: PHD domain recognizing H3K4me3. Importantly, analysis of the ChIP-seq and gene expression microarray data (**Supplemental Table 6**)
Genes (182): ABHD5, ACSL1, ADAM10, ADD1, AFM, AIFM1, ANKRD28, AOX1, ARHGAP4, ATP6V1A, BARD1, BCL2L13, BFSP1, BMAL1, BTD, C1orf122, C1orf53, CASD1, CASP1, CASP3, CCL20, CCM2, CCND1, CD320, CDA, CDC27, CEP170B, CEP350, CEP41, CGA, CIT, CMAS, COLGALT1, CPA4, CPD, CPQ, CTDSP2, CTSL, CXXC1, CYP1B1, CYP4X1, DAW1, DGCR2, DGKG, DKK1, DSC2, DSG2, DUSP2, ECHDC2, EFR3B, ELMO2, EXPH5, FAM161A, FAM3A, FBP1, FBXO21, FBXW5, FCHO2, FHOD1, FLII, GCAT, GKN2, GPN1, GPR37, GPRC5A, HSPA5, IDH3A, IFIH1, IFNAR2, IMMT, ING5, INSL4, KLHL25, LDLRAD3, LNPK, MAML1, MAN2B2, MAP2K4, MAP3K20, MAST2, MCM9, MESD, MFAP5, MIEF2, MINDY2, MIOX, MKRN1, MSANTD3, MXD3, MYO5C, MYO6, MYO9A, NANS, NFYC, NOTCH1, NPLOC4, NRBP2, NREP, PARP1, PDGFRB, PGM2L1, PHF13, PHF2, PHF20L1, PKN3, PLAAT4, PLCXD1, PLOD1, PPL, PROSER1, PRRC2C, PRSS8, PSRC1, PTTG1IP, PXDN, QPCT, RAB11FIP1, RAB26, RAD17, RALGPS1, RBL2, RNF187, RPN1, RTN4R, RXRA, S100A2, SAE1, SCML2, SCPEP1, SEPHS2, SESTD1, SETX, SFMBT1, SGCE, SGK3, SH2B3, SHOC2, SLC25A40, SLC2A8, SLC35D2, SLC67A1, SLC7A1, SLTM, SMPD1, SORT1, SPINK4, SPINK6, SPPL2A, SRD5A1, SREBF1, ST6GALNAC4, STX17, SUMF1, SYCE1L, TBL1X, TCIM, TDRD9, TFF1, THEM4, TMED10, TMEM245, TMEM38B, TNFSF13, TRANK1, TRIM47, TSEN34, TTC28, TTC3, TTYH3, TULP3, TYMP, UBR3, ULK1, UNKL, UROS, USP24, VHL, VTN, WIPI1, ZDHHC13, ZNF544, ZNF621
